Gene lists read by software from the paper's tables and supplementary files (Rummagene). Names were converted to human gene symbols, whatever the organism studied; row order is not kept.

Genes (2259): CABLES2, LGALS1, POTEA, GTF2IRD1, CHM, PDE4D, ARHGEF26, RPL10L, UTP14A, HLA-DRB1, ZNF282, LMO4, ELP5, ARMCX6, CEP295NL, FAM229A, TSBP1, ELK3, CPXCR1, FBXW10B, ZNF185, PTPN14, GNA11, NMNAT2, DRC2, NR1D2, MYCBPAP, HPCAL1, ARHGEF9, RAB40B, HVCN1, CCDC83, PLK1, LRRC40, CTRB2, WDR54, PIP4P2, YEATS2, KRT23, A4GALT, VGLL3, CALB2, PTPN12, SSBP3, TBPL1, MRPL32, GRK3, ANXA6, USP44, B3GNT2, WFDC10B, OXLD1, ZNF606, EMB, RAP2C, CERS3, IDH3G, PRKCD, SOX5, PCDHB3, STAG2, CAT, PRDM1, TPRG1, NLRP9, CABCOCO1, PSENEN, ETDB, AMDHD2, TARBP1, SPAM1, CILP2, PRKACG, IFT70A, CCDC88B, CORIN, HHEX, ZSWIM2, ZNF519, TCF4, AARD, USP29, SH3RF2, LRWD1, TMBIM1, HLA-DRB5, HERC3, BNC2, IQCF2, ACRBP, TSLP, ARHGAP23, PCDHA9, SYNE2, SESN1, RTL10, AZGP1, ATP8A1, ZDHHC24, ASPH, PLA2G6, ERICH3, LIN7A, TRIM77, CD55, MAP7D2, PLEKHS1, HTATSF1, FSCN3, SSBP2, BCL2L14, WDR62, LPCAT1, PPP1R35, FOXO1, ERLN, SPANXN3, ANKRD30B, PKDREJ, GKN1, SLC13A5, CTHRC1, LIAT1, HUWE1, H2AJ, FILIP1L, CCDC42, ADGRA3, TEX35, TP53RK, DZIP1, RLIM, ZMYND15, ESPN, CDCA7L, FMR1NB, PFDN1, KATNB1, TNR, ZDHHC15, ODF4, TSTD3P, DRC10, NOP10, MUC19, KLF3, SYNGR1, STS, CFAP53, TMCO5A, TAF10, PLAGL1, CALCR, DHRS9, USP51, COL4A5, CBLN1, GPM6B, TEKTIP1, GPR85, FKRP, FMN2, PDZD9, RPL39L, SPATA16, ARMH2, ATP1A4, SPATA4, SLC6A2, CCNI, MRGBP, RASL11B, PARD6A, MAGED2, HS3ST3B1, CCDC185, COMMD7, ERCC6L, APOBEC4, PCDHB7, WFDC1, RPL10, IQCN, OOSP2, MORN1, SIRPD, ARMH4, CATSPER3, MINDY1, PLSCR1, COL20A1, TAF1, SPATA3, TLE6, ANO3, FMR1, INSL6, PBK, LRRC27, BTBD16, HEATR9, NADSYN1, ZBTB14, FREY1, RBP4, ZNF681, EIF2S3, H2AC16, SLC22A15, TMEM239, NOS3, DLX6, CFAP69, DNAH1, MOBP, TRIM71, ZC2HC1C, RBP7, SLC38A8, CCNA1, PLAAT1, PLEKHG4B, CEP55, HPX, C2orf92, FNDC11, ITGB1BP1, BUD31, MUC1, CLEC12B, GLT1D1, GALNT15, LRRC46, TMEM151B, DPPA4, ODF2, IKBKG, STAP1, IRAK1, DYNLRB2, ALKBH7, DYDC1, ASRGL1, GAGE2A, PTGER4, AKAP13, GARIN2, SPINT1, CCDC170, CNRIP1, PDZD11, UGT3A1, ABCC11, PRR22, RASGRF1, LYSET, KCNMA1, CCDC160, GRAMD1C, CXorf66, ROGDI, REEP4, HDC, TRPM8, LRRC23, ZNF628, DPM3, SCG5, DGKB, ACOT9, MSRB2, ICAM5, KIF9, TBC1D26, FBN2, EQTN, IL4I1, CHD6, KLRG1, IGF1R, RANGRF, NEK10, DTHD1, SPAG17, KYNU, NDRG2, ABRA, POLN, CARTPT, APH1B, SELENON, TBC1D13, CCDC40, FOXO3, FEZ2, WDFY1, SARDH, CLCN5, ZKSCAN4, SEPTIN8, DRC8, ERICH5, ESR2, DPP7, INPPL1, CXCL16, RBBP9, MVP, ID1, ZNF385D, TTLL11, GOLGA8H, CT83, CAVIN3, FAM170A, CALML3, RUNX1T1, SOHLH1, SPMIP6, ELOVL3, ANO6, DND1, ADGRV1, CFAP299, TSPAN15, OFD1, BAIAP2L1, ITIH2, TDG, SPINDOC, TNK1, DDX3Y, CEP70, CFAP52, TSKS, LONRF2, TCP10L, LRRC36, CCHCR1, VIT, TLE1, OPTN, SLC1A5, CDK2AP2, RPS4X, NOTCH2, NTHL1, PAIP2B, ARMCX5, HEATR5B, PLIN3, RAVER2, L3MBTL3, TUBA3E, GOLGA6L6, PDCL, ETV3, ZCCHC13, ZFYVE9, KCNK10, LSM10, GATA2, RAB9A, PSORS1C1, CLU, RMND5A, YY2, SCRG1, C9orf57, PCP2, ZIC4, DNAH2, AKAP7, SH3KBP1, PCBP4, RFX4, CASP3, PIP5K1B, KNSTRN, ATP8B3, CIMIP2C, MAK, MTUS1, KCNN2, ADAMTSL3, SFMBT1, MMP24OS, SH3RF1, RFX6, RNF182, GAA, PRH1, KHDC3L, PPP2R1A, C20orf141, PIM3, NOPCHAP1, SPPL2B, MISFA, RNF168, ZNF654, CBR1, FAAH, DPPA5, CCDC7, MAP3K19, TMEM89, OXCT2, C20orf144, CCER1, RHOC, TMEM131L, HOXA10, DSG1, DLX5, PRMT2IP, RBPMS2, GABPB1, SHD, ESRP1, NFKB2, ATP11C, B9D1, SLC6A16, ZNF596, GPX1, RASSF3, TMEM202, TM7SF3, CABLES1, TIMCC, HAUS7, FAS, CMTM2, MAPRE2, MED20, FGF13, PLXNA3, PPP1R36, TCL1B, FGD5, ANXA10, TUBA3C, CMTM7, PRR30, OTUB2, LURAP1, TMIGD3, SPATA31F3, CD2, MYBL2, CHKA, ZNF600, HOXB7, CPT1B, LRRC63, KLB, ENDOD1, NRK, PRPS1, LRRC20, TEAD1, CFAP210, CATSPERE, MERTK, FAM47B, DIRAS3, GDI1, FOXR1, NEFH, ACOT4, DIAPH2, RASGEF1A, TAB3, NACA2, TENT5A, SPATA46, GLIPR1L1, UNC5B, KRT72, BCL7A, UPP1, DSG2, ACAP1, PIH1D2, TRAF5, GOT1L1, ZNG1F, CDK14, HDAC7, HLA-F, CSNK1A1L, DEFB119, MAGT1, SSMEM1, GARIN4, BTD, HLA-B, RARRES2, PHLPP1, HEXB, TMEM245, IFI16, BBIP1, NME8, OTOA, HOXC9, PPM1G, DIXDC1, AGTRAP, SNTA1, NR2E1, CHL1, SDHC, ZSCAN16, DENND1B, FGA, FXN, MYL11, SLC2A5, CCND2, GJA8, ID2, SIX1, WNT2, LRRC71, NFIA, BMPR1B, TANC1, PAPSS2, PKIG, DSCC1, FANCD2OS, SP110, HSPE1, CCDC200, DAW1, TTLL5, GOLGA8G, TXNDC8, MLLT3, ADAM30, RALB, TWIST1, POU2F1, H1-7, MAGEB3, COMP, TSGA13, AP1S1, KRABD1, FAM120C, PORCN, OSBPL8, SPACA3, PTPN3, LRRCC1, KLHL13, PP2D1, P4HA2, CLMB, EPB41L3, POLE2, TUSC1, ISG20L2, RAB11FIP5, MKRN1, KANK2, GK3, TTC23L, ZPR1, LHX8, NMNAT3, TOE1, HSPA2, HOXD1, LCOR, CLEC4C, TTC16, RETREG2, TUBA4B, PCGF3, SNX18, TMCO2, KHDRBS3, CLIP1, BFSP1, CAND2, C1orf94, DNMT3A, SPACA1, LEMD1, MSN, DHCR7, IRF2BPL, OR1C1, SLC25A10, MPP1, SAT2, TP53I11, KCNC2, KLHDC9, DCLK2, GALNTL5, RBMXL2, BZW2, DHRS4, DCHS1, DEFB1, PRPF39, GAB2, TIMM9, ABHD1, C10orf53, REEP3, GIPC2, IQCF3, KYAT3, SPMIP2, PDXK, RND2, CD151, DOK2, DET1, ABHD8, SAMD13, LIPF, ERBB4, CCDC179, ENHO, IGFBP6, PADI6, FAM229B, TMEM255B, LEFTY2, CYP3A43, TPCN2, AIFM1, YBX2, MVD, RCN1, ADAD1, SAYSD1, SCGB3A2, BOLL, RNF113A, GABRB2, ART5, HNF4G, CYP1B1, MOV10, CFAP95, PHKA1, MCM3, KBTBD6, CCDC38, H1-0, PXDNL, EHD3, HOXB13, FUOM, FUNDC2, C10orf62, HYAL4, GGTLC1, GPKOW, TP53I13, PCK2, NLRP14, TMEM14A, ACSL6, C3orf62, POM121L12, SACK1F, UBE2E2, PRDX2, MT1X, CRISP2, DDIT4, TBL1X, CSTF2, NICN1, CNKSR2, SH2D4A, SIGLECL1, CIMAP1B, DNMBP, DDX3X, INSIG1, LRRC1, ELK1, ZFHX2, STX10, IDH2, LNP1, HACD4, SOBP, FDXR, PRDX1, YPEL2, ANKRD55, FLYWCH1, SYCP2L, GTF3A, PDPN, JARID2, VCF1, FAM9C, LAS1L, PRR29, SPAG6, RRP1, FAM163A, EPHX1, MUC12, ANKRD30A, SLC27A5, STX7, EFHD2, MET, LZTFL1, IL17RC, SERPINB5, SCG3, PACRG, SPATA6, DNAJC5B, OTUD7A, PHYHIPL, BLVRA, MGAT4D, PLIN2, BOC, CATSPERG, ANO5, PRSS38, GPRASP3, ZCCHC14, RNF135, SATB1, UBL4B, TMEM243, GMCL2, PXYLP1, CDH3, ZNF521, DHRS11, CPTP, CPOX, PRSS58, FSIP2, DPPA3, ICAM3, KRTDAP, MORN5, CNTN2, ATRX, RABGAP1L, ABCC5, IZUMO2, SEMA4D, IL7, FREM2, SGTB, GPX4, TEX101, ZBTB1, FUNDC1, DUSP15, RGS2, C22orf23, SMC1A, RGL4, RFX2, PARP16, MARK4, SOX18, LAPTM4B, TGIF2LY, ATP6V0E2, SLCO3A1, IL13, SBSPON, ATP6AP1, PCOLCE, CKAP4, H2BC21, AQP5, ANKUB1, TMLHE, C12orf71, CYLC2, C7orf57, TNP1, SPR, BAIAP2, POP1, NDUFAF3, SIGIRR, NPNT, FAM3B, TDP2, TRIM69, OASL, PLOD2, UBQLN2, CALM3, UBA1, XXYLT1, KCNS3, ADGRL2, KMT2C, ARSJ, PGC, HSPD1, ACO1, IL13RA1, PPP1R2B, SPTB, IZUMO1, VWA3B, C2orf81, ADRA2A, MSTO1, ZNF883, PRSS21, ST3GAL3, SLC22A16, SOD1, PRKD2, ZC3HAV1L, LEAP2, WDR72, LIMS2, MPV17L, ERFE, MORF4L2, DCHS2, KCNC1, CCNQ, LRFN4, TEX36, DPPA2, CCDC182, DNAH11, PTPRF, TEX26, ZEB2, KCNH8, DNAH3, MALL, NDUFA1, BHMT2, ACRV1, LDHAL6B, ABCC4, SPATA12, GARIN6, FCHO1, KCNU1, SLC26A7, RFX8, FAM135B, ART3, TAF2, JHY, SLC6A20, ZNF761, INTS12, CCT6B, TSSK4, NME5, TET3, ERO1A, SPACDR, CAPZA3, TP63, PGK1, STEEP1, CASP6, LAG3, UBE2D4, LRTM3, CHST1, GREB1L, TEX29, FANK1, SUN5, BCOR, CC2D2B, GABARAP, ACTRT3, SPTBN2, ARMC12, TYSND1, SESN2, B4GALT6, HHIPL2, H3C8, GALNT13, FRK, VAV1, ERICH2, SHROOM3, RYR3, PLEK2, MTRES1, ANAPC4, MLXIPL, PIWIL1, LRIG3, HSPB9, IGF2BP3, DDX19B, DBI, KIAA2012, KRT10, TTC21A, CFAP161, BRWD3, CD9, DECR2, POGK, RGS16, GIP, ZNF626, C1orf54, TIAM1, PEBP4, TAF5L, F2, B3GALT4, OXT, B3GNT4, EFCAB10, TBX18, CDCA3, CDC42EP3, HMGA1, COMMD3, SLC25A28, WEE2, PHEX, STAMBPL1, TRAPPC14, PLPPR4, NFKBIA, BRWD1, TP53I3, TEX55, MAP1A, SPMIP3, SERGEF, PITX2, DNAL4, MYH15, ESPL1, FZD5, LRRC52, KIAA1958, DLGAP2, CYLC1, SLC9B1, TBL2, SSX3, SPRR2F, CATSPER2, NCKAP5L, RASGEF1C, PPP1R1C, MAP7D3, TBATA, CRISPLD1, SPANXN5, THRSP, GOLGA6L2, SCD, EML1, H3-5, FBLN7, DESI1, CLDND2, CDH5, CDHR4, EBP, KBTBD7, PCDHB14, DEPP1, LY6E, ARHGAP28, MATN3, ELOVL4, WDR97, PRR15L, C8orf89, PON2, IQCF1, RUSC1, CPNE3, FHL5, TMEM31, ASGR2, TMEM210, HMGA2, GPR161, STEAP4, NDUFAF7, ZFAND4, CNP, QTRT1, CCDC146, NT5DC2, PLCB4, FTMT, CYB5R5, ARRDC5, RTKN, JAG1, CACNA2D1, ZNF585B, ADAM20, GAGE1, SLC25A2, ZMAT1, NFKBIZ, CCDC70, ENTHD1, APOC1, LRRC18, PCOLCE2, LDLRAP1, GRAMD1B, ZPBP, EOLA2, SPSB4, GBA3, ITGA6, CCDC61, NSG1, CEP126, SPEM1, TXLNB, TMEM164, NDUFB11, OAZ3, NUB1, EZHIP, GRINA, PMM1, DUSP23, TTC29, YWHAH, CHKB, CCDC22, TLCD4, PRR23E, TCF3, SPATA45, ESRP2, NUP155, MYBPC1, ZNF182, HSPB1, RAB11FIP1, CCDC136, HTR7, NIT2, CFAP46, CAMK4, EFEMP2, CTSW, KMT2A, SERPINI1, DEFB121, DOCK8, TOR3A, YIPF6, PLPP5, ZNF280C, ELFN2, STARD10, TCP11, GJA5, NSDHL, ITPRIPL1, ADAM29, RRS1, FBXW12, OLIG1, PAPOLB, ZC4H2, WDFY4, HDAC8, TULP2, CAMK2G, HOMER1, LAGE3, CIMAP1A, PTPRN2, SOX2, RCBTB1, PSTPIP1, RELN, BANF2, CARD8, ATP6V1E2, GAPDHS, CCDC81, TLR2, PCDH11X, CYB5R1, PLN, COA4, ZNF732, RPS4Y1, RBMX2, ACTRT2, PIN4, SKIC3, CCDC62, KDF1, SWAP70, PHGDH, UBQLNL, GPR25, TNNT1, SLC7A7, MAP3K7CL, AKAP6, CATSPER1, CPT1C, CGNL1, ST6GALNAC2, TEX44, GLB1, LYAR, POU5F2, ZRSR2, RNASE11, ARHGAP10, MCUB, CYFIP2, NOX1, SLC25A5, ETV2, COQ3, FMC1, MYO1E, ENAH, SPEF1, IGF2BP2, SCP2D1, SPATS1, RDX, LRGUK, PLEKHG3, SLC9A2, PSME1, ZNF683, C20orf173, PCSK4, TCEAL3, TRAK1, CHRNA7, SPIN3, TUBB, SMG8, BEX3, DMD, NRM, OTUD6B, DDX25, POFUT3, FAT1, CCDC157, PIK3R1, BPI, NKAP, SAXO4, PKD2L2, ZNRF4, ROPN1B, ZNF618, CERS4, PGAM2, DENND2D, KPNA7, AFF1, PLCZ1, PNPLA4, YTHDF2, TXLNG, GNG12, CCDC54, CFAP97D1, DNAAF19, RAB37, SAMD11, DKKL1, PRODH, TEKT3, LELP1, WDHD1, CFAP90, TAFA3, ADA, KATNAL2, PHLDB3, YBX1, CHDH, ADAM15, LOXL2, H2AC25, CPT1A, CCM2L, AK4, FAM227A, TSPAN6, ID3, DNAI1, SLC44A1, CDRT15, ZBTB33, CYB5R2, TMBIM4, UQCC3, APEX2, HOATZ, DNAI2, PCDHB5, HGFAC, AMMECR1, ELMO1, FAM209A, CTSH, PYGL, BCL2L12, SPMIP11, C8orf58, SREBF1, LRRC73, TFCP2L1, PRSS16, NOL8, PSEN2, GPLD1, HOXD4, TMEM109, KPNA5, UBXN6, TAFA2, PHKG2, RAB13, SPATA19, SEPTIN9, SPATA24, KIF7, SEPTIN12, SPDYE4, MPZL3, ZDHHC12, ROPN1, DRC1, ANTXR2, ZFAND2A, TSHZ1, ZBTB32, LYZL4, FANCB, FBXW10, HCCS, ARHGAP33, LYRM9, APOM, CHCHD5, PELI2, CRYZ, CAB39L, PSMD10, BCL7C, TBX5, OSCP1, CCDC89, GMPPB, TSPAN4, PCDH17, ARHGAP12, ID4, DNHD1, YAP1, TSNAXIP1, OLFML2B, LAMP3, DPYSL4, RRAGB, FRMD1, PCDHB2, LAMP2, GSG1, GLIPR1L2, GGA1, GDAP1L1, ABHD12B, TCEANC, JAKMIP2, CHCT1, IZUMO4, ODAD2, ZNF285, KCNG1, FOLR1, NAPRT, UBE2U, CCDC110, BBX, PHF7, TXNRD3, KLF17, BEND4, ETV7, CCIN, CHST14, SMO, WDR53, TSPAN16, CCDC74B, PDHA1, RPS6KA6, SCN2A, CDPF1, APOO, RPS6KA3, UCHL1, TEKT4, C16orf90, LAD1, TIMM17B, ZP3, SOD3, TXNDC2, AFG1L, SPIDR, SMIM23, PPP1R3C, C11orf71, PENK, NCK2, TPPP2, CCN2, AANAT, MGAT5, FBXO39, UNG, ODAD1, PPP3CC, RWDD3, MARCHF11, KIAA1549, EIF4EBP1, PCDH10, POLR1D, ADI1, CIMIP1, ADCYAP1, CAPN11, TET1, NEO1, C11orf91, TMEM270, TIMD4, CMTM1, SPACA9, RNF126, PAFAH1B3, ZIC1, FAM171B, HIPK2, ACTL9, DUSP1, SPATA31G1, ATP1B1, CCDC6, FLACC1, CRYZL1, ADAM18, DRAM2, LMO7, TRIM31, NEFM, SERINC5, ISOC1, UBXN10, PHF6, DNAI4, TRIM55, TSPAN1, BSPRY, KLHL15, FIGLA, CDK19, LKAAEAR1, MMGT1, WDR87, CIMIP6, PFN2, STAT4, CKB, CAPNS1, FAM199X, TRPT1, DNAAF3, ARSK, SLC39A4, ERP29, HMGB3, ARMC3, TMSB15A, NKRF, MPST, THUMPD2, PPP3R2, NEDD4L, ZMYND12, OLAH, OPLAH, BBS5, CALR3, SLC25A52, CATSPERZ, BMERB1, H2BW2, LRIG1, LYZL6, SPATA32, C3orf22, FNDC8, FAM221B, RARB, ITGB1, TRPM5, KLF5, GNAQ, FBXL14, SPATA33, H1-4, GCNA, ZNF711, ACADS, KCNK12, NKAPL, SALL4, DDI1, CAPSL, MUCL3, STPG4, KRT19, LYPD6B, GM2A, STX3, SLCO6A1, ACTL8, EPHA10, SLC5A3, CCDC51, GLRX, MDK, CTAGE1, GULP1, SLC25A4, ZC3H11D, SEPTIN11, MECOM, NUPR2, SMURF1, TCEAL1, PRKACB, ACTL7B, TSPAN13, PCP4L1, INPP4A, CHAC1, WDR88, SERPINF1, PDLIM1, TBL1XR1, IZUMO3, GOLGA8S, ATG9A, DRC7, B2M, SYT13, PFN4, EZR, GNAT1, STARD6, CAPRIN2, DNAAF8, P4HTM, REPS2, PCYT2, ACR, POGLUT1, LRRC69, ZDHHC1, ZNF674, TSR2, ENOX2, PRRX2, MAGEB2, TMEM95, EYA2, PPP1CA, EIF5AL1, GPR143, CFAP184, PRM2, ISYNA1, FAM186B, MSI2, NR1H4, MARCKSL1, CCNI2, ST3GAL6, SOX4, APOF, KIT, PFN1, SKIDA1, CAPN12, AKAP19, DYSF, DPY19L2, CRAT, CFAP61, RAPGEF2, PARD3, FGFR1, EFCAB5, ADO, PHOSPHO1, COX7B2, C10orf120, MORC4, SCEL, MCOLN3, MEIS2, SHLD1, ZNF664, FSCB, FOXN4, GOLGA6L7, MMRN1, CCDC74A, STK24, KAT14, TEKT2, PAX3, RALGPS2, CCDC159, B3GALNT1, PRRG1, TMC7, ADAM32, CFAP45, SMPD2, SPATA9, CCDC63, PLAAT5, ZBTB42, CLTRN, PDE8B, HILPDA, DIPK2A, G6PD, FBLL1, TKTL2, GOT1, CTAGE9, SIRPA, MAF1, SMAD6, TSSK6, DNAI3, FHOD3, ZNF233, BANK1, S100A10, SPATA18, ITGAV, COX4I2, NLN, GABRE, DLG3, C1orf87, ZP1, XKR3, TMEM225, SLC6A1, TFF2, NLRP5, RHOXF1, PATL2, TSGA10IP, CHPT1, POM121L2, RBMX, TMEM247, FAM24A, MMP20, CCDC60, LEKR1, CRIM1, SLC26A8, RSPH6A, CFAP43, RGCC, TSACC, SOCS6, SSX1, SPOCK1, PAGE1, SPATA17, LACC1, CMC4, AKAP14, CISD2, CIMAP1C, MKRN3, CNTROB, SLC66A3, C2orf78, ZXDB, CMTM4, C1orf141, AMN1, PROSER3, WIPF3, SNTG2, H2AP, NAALAD2, TAF9B, TFF1, CETN3, SH3GL2, BOD1L2, ADIG, TYRO3, CCDC196, PABPC3, DLEC1, TMEM14B, ELK4, PCDHB16, SIGMAR1, SPMAP2, ACTN3, AKAP3, CLGN, PRM1, TMPRSS12, ITGA5, STK11, BAMBI, DNAH17, PIK3AP1, PAGE4, EFHB, MAPK13, PON1, PRSS37, MYZAP, NBPF15, SPACA4, NR3C1, GPR180, TRAPPC5, ARSA, COX6B2, ZMYND10, MSX2, COX7A2, ROPN1L, DYRK3, ANKRD13A, ARL6, PRDX4, PLS1, CFAP126, OR2H1, CDC14C, ARHGAP45, PGK2, SLC9A6, COPRS, EIF1AX, SLC7A8, MAP4K1, FOXJ1, TXNIP, RTN4RL2, LRRC8D, C8orf82, CFAP206, BPIFB1, WFDC3, MS4A14, ZNF227, SPO11, PCDHB12, LYPD4, RNF113B, GNAI1, DNAAF11, ACTR3C, SKP2, DBF4, SQOR, CGREF1, TRIM14, URGCP, OGT, UBE2A, RBM38, MS4A6E, LRRC8A, GEMIN6, PIP4K2B, SPA17, HMG20B, VBP1, C5orf52, DERA, GPT2, BTBD18, PRPH, CNGB3, ADAM2, LETM2, SPAG8, LDHC, SFXN5, GSTT4, MAT2B, RSPH1, RAB27B, CLXN, TSPAN33, SOFU1, CANT1, CARD19, MMP15, TRIM40, ANKRD18B, GSE1, PRPS1L1, PPM1F, C5, TEX46, ALKAL2, ZYG11A, GGT6, SNX12, SLC39A3, PTPRQ, RNF148, TPM2, CETN1, DNAJB8, LYL1, VSNL1, LYLDT1, MS4A13, CAPZA2, ALDH3A2, BMPR1A, TXNRD1, LDOC1, LYZL2, DACH1, EPHA6, TLK1, DEPDC1B, ASB17, SPDYC, DXO, TRIM17, PHKA2, ADCY10, PPP1R42, EFCAB9, FAM111B, PPP1CC, NLRP7, PROK2, MOSPD2, GTSF1L, LYZL1, SEMA3A, PIERCE1, LDHB, PEG10, UBE2Z, TBC1D21, ALPK3, CIMIP4, C14orf93, OBSL1, G0S2, MRPS15, SEPTIN7, ZFY, ENOPH1, LRCH2, PIM2, MAL2, COLEC11, GGTLC2, CFAP77, TMED9, SAMD12, STKLD1, MBD3L1, FAM187B, SMS, PARP4, TEX38, SLC25A13, DYNLT2, ANKMY1, NEK2, PHYH, CCDC169, ABCD1, OPN5, TTLL10, RABGGTA, TAF4B, MCM6, AKAP12, CUL4B, PCDHB6, LRP2BP, NUDT6, ATP2B1, PGM2, GAB1, NAB2, PKHD1, FAM81B, RPGRIP1, RUVBL2, PPP2R3A, M1AP, FAM24B, PTGFRN, VGLL4, CAD, MPP3, ZNF503, APEX1, GNL3L, SGMS1, QDPR, ZDHHC3, ANXA11, IGLL1, PRCP, PARP1, ATG4D, CADPS2, PROCA1, HS1BP3, NBPF1, CCDC184, RHOB, UPB1, GPR137, DRC5, CIB4, SLC2A8, TMEM205, HOXA4, NT5DC1, CHD7, SLC45A4, NMU, SGCG, ZSCAN26, TIMELESS, MAP4K4, SPACA7, PAX9, HMGB4, FBRS, PPP1R14D, DIO2, LRIT1, SCRN1, TRIML2, CLHC1, ELAPOR1, C8orf33, AOC1, RMND5B, IL32, ADGB, ODF1, PLAC8L1, RDH13, TBX3, LACTB, TUBA8, EFHD1, CELF1, SPINK2, SLCO1B3, SNTG1, INAFM2, C16orf86, ABRACL, SPEM2, OVOL2, MAP2K4, FAM13A, CDKN3, NMI, PGBDF, ATG4A, CHST13, FOXL2NB, NBPF3, L1TD1, ZNF706, BDH2, DEF6, ADGRL4, C16orf82, SCML2, CMPK1, PDE10A, PHB1, NAB1, GADD45A, RSPH9, TTC27, SHC2, KIF4B, GGN, DNAH8, NUAK1, C1GALT1C1L, DHH, SCGB3A1, SHBG, LARP6, CCBE1, SLC25A35, CFAP65, SAMD10, SLCO1A2, DNAJC5G, FAM209B, DCTPP1, SLC5A2, ESCO2, MROH7, MB21D2, SLC35D2, PCDHB8, ZNF474, REG4, PECR, FTL, ZMYND8, TSSK1B, CFD, MSX1, CATSPERT, CDRT15L2, C1orf185, FBXW5, EVA1C, SPOPL, KIF4A, CXorf38, PDCL3, SERPINB6, GPI, TEX47, DUS3L, ZFP36L2, H1-2, PQBP1, ATP1A3, SLC9C2, ZIC3, PRM3, F8, CCDC134, ZP2, LECT2, CDH1, ACSBG2, TMEM220, CCDC116, USP11, ADAD2, PRRX1, ANKRD18A, GOLIM4, JPH2, TMEM120A, NCOA7, HSF5, ATIC, TEKTL1, C22orf15, TUBA1C, TIMM8A, OSBP2, TTLL13, RAB38, GABRA4, HAP1, ST3GAL4, PRAP1, SPANXN4, TMEM87B, SPATA31F1, PNPLA6, RNF151, MARCHF10, RGS3, GSTM3, TRIM36, SPMIP7, HMGN4, KIF2B, PCDHA12, PABIR2, YBX3, SLC38A2, PDHA2, SMIM21, LSM5, RFC3, MGST2, AK5, MYPOP, C5orf58, FAM133A, SMIM22, USP9X, MAP3K20, MYO7B, C12orf42, DNAJB5, SLC67A2, PUDP, SPOCK3, PBDC1, SMAD9, SMCP, C8orf48, RESF1, ABCB7, CLN6, HBEGF, TTC9, ADGRG6, C1orf56, SLC35F2, ELMO3, PTTG1, ADCY9, ARL4A, CACNB4, ATP6V1C2, CDR2, COBLL1, CHRNA3, ARL13A, RBM41, ALLC, AGAP3, ACTG2, PTGR1, CPEB1, EXD1, TBPL2, TSSK3, MS4A5, TET2, GK2, SYCE1L, MECP2, PLEKHH3, PECAM1, HSPBAP1, UBQLN3, JAZF1, DRICH1, DKC1, SULT6B1, NRG1, CFAP144, FERMT2, FMO5, MLIP, IMPDH1, EFNA1, CYP4F12, DNPH1, GSDME, EIF1AY, ESYT3, SDK2, TMEM217, SPMIP4, EIF2AK4, KLHL42, SULT1A1, TTC12, MORN4, PRAME, OVOL1, POTEJ, HDHD3, SPTBN5, IPO4, BAALC, CNBD1, GPR135, SLCO4A1, NEK6, BRCC3, PCDHA11, RNF133, TTLL6, MYO1B, ANXA2, EFNA3, OCIAD2, FOXJ2, DENND11, KDM6A, FOXP4, CIART, DOK1, PCCB, NAA10, LUZP4, VPS9D1, CKM, C9orf153, TPM1, MROH2B, PCLO, NIN, TPI1, PDK2, CFAP276, MDH1B, GLB1L, PHC2, FAM181A, C4orf17, ALG13, CBFA2T3, TBC1D17, TRAPPC12, HERC6, VEGFC, SPAG1, AKAP4, SNX5, COX7B, ELF1, SLC29A4, KLHDC10, STX6, CABS1, SLC9C1, RGS14, ZNF134, CD99L2, YPEL1, ATP9A, CHEK2, GALNT3, ANKS1B, WDSUB1, NEXMIF, CBLL2, ANKRD7, ELAVL2, PLBD2, CMYA5, TCFL5, PLAAT3, SPIN4, GPR160, LHB, TCEAL4, TPD52L3, C5orf46, HES1, GARIN1B, ARMCX2, PARP10, HSD17B11, NOBOX, TRIM7, BPIFA3, WNT6, ZPBP2, AKR1B1, PSMG4, ODAD4, MFSD6L, CIMIP5, CXorf65, CHGB, AHSP, SLC51B, SLC12A7, NDUFB4, KDM1B, ANTKMT, CFAP107, ERICH6, H2BC12, TMOD1, NIPSNAP1, TEX22, INA, ZNF449, LIN7B, ARHGAP9, MYH9, PRSS55, ARHGAP44, NANP, PAX6, EXOSC2, PTGDS, TEKT1, MTMR1, ACTL7A, NEUROG2, PPP1R2C, IRGC, SERPINE2, GPR39, KLHL10, MRPL34, GSAP, B4GALT4, SPATA25
Column: pgen.1009773.s008.xls-st3_2-ensembl_gene_id

Paper: PMC8428764 (part 4 of 4)
